Paper: PMC13597352
Gene lists read by software from the paper's tables and supplementary files (Rummagene). Names were converted to human gene symbols, whatever the organism studied; row order is not kept.

Column: DataSheet1.docx-0-Antigen
Genes (7): CD4 CD44 CD69 IL10 IL17A PTPRC SELL
